Paper: PMC12685885 (part 6 of 13)
Source: Rummagene, which extracts columns of genes from supplementary tables. Genes are given as human symbols even where the study used another organism, and not in the table's order.

Column: Table1.xlsx-Table_S9-Du_PanCancer_ISG15_ImmCAF
Genes (648): ABHD4, ABRACL, ACTN1, ADAM12, ADAMTS12, ADAMTS2, ADAMTS6, ADAR, AEBP1, AFAP1, AGRN, AGTRAP, AIDA, AJM1, ALDH1L2, ALPK1, AMOTL1, ANAPC7, ANKFY1, ANKH, ANKIB1, ANKLE2, ANTXR1, APBA2, APBB2, APOBEC3G, APOL1, APOL2, APOL3, APOL4, APOL6, ARFGAP1, ARHGAP1, ARHGAP17, ARID5A, ARL4C, ASAP1, ASAP3, ASPN, ATG7, ATP10A, AUTS2, AZIN2, B2M, B3GALNT1, BACC1, BACE2, BACH1, BATF2, BCAT1, BHLHE41, BIRC3, BIRC6, BLVRA, BMPR1A, BST2, BTN3A1, BTN3A2, BTN3A3, C1QTNF6, C1RL, C3orf38, C5orf46, CADM1, CALHM5, CALHM6, CAMK2G, CAPRIN1, CASP7, CCDC92, CCL19, CCL2, CCL5, CCN4, CCND1, CCND3, CD200, CD276, CD40, CD47, CD55, CD68, CD74, CD99, CDC42EP3, CDH11, CDKL5, CDKN2A, CEMIP, CEMIP2, CENPP, CEP15, CERCAM, CFB, CHCHD10, CHFR, CHPF, CHST11, CHST15, CIMAP1B, CISD1, CLEC2B, CLIC3, CLIC4, CLSTN3, CMPK2, CMTM3, CMTM4, CMTM8, CMTR1, CNN2, CNP, CNTN1, COG3, COL10A1, COL11A1, COL12A1, COL1A1, COL1A2, COL3A1, COL5A1, COL5A2, COL5A3, COL6A1, COL6A3, COL8A1, COL8A2, COMMD5, COX16, CPXM1, CRAT, CSF1, CTDSP2, CTHRC1, CTSB, CTSK, CTSS, CX3CL1, CXCL10, CXCL11, CXCL16, CXCL9, CXorf38, CYB561, CYP7B1, DDA1, DDX60, DDX60L, DERL3, DHX58, DIO2, DNM1, DPYD, DPYSL3, DRAM1, DSG2, DSP, DTX3L, DYNLT1, EDNRA, EGFL6, EHD4, EIF2AK2, EIF4EBP3, ELMO2, ENDOD1, ENTPD1, EPHB3, EPSTI1, ERAP1, ERAP2, ETV1, ETV6, ETV7, EVA1A, EVC, EVC2, F13A1, F2RL2, FAM13B, FAM20A, FAM32A, FAP, FAS, FBLN2, FBXO32, FBXO6, FGD6, FGF1, FHOD3, FLNB, FMO1, FN1, FNDC1, FOXP1, FRMD6, FTSJ1, GAL3ST4, GALNT1, GALNT10, GASK1B, GBP1, GBP2, GBP3, GBP4, GBP5, GCH1, GJB2, GLI3, GLIS2, GMPR, GNB4, GNPTAB, GOLM1, GOLM2, GPR107, GPX1, GPX7, GREM1, GRINA, GRIP2, GRP, GSDMD, GTPBP1, GXYLT2, HAPLN3, HEG1, HELZ2, HERC5, HERC6, HES4, HIVEP2, HLA-A, HLA-B, HLA-C, HLA-E, HLA-F, HLA-G, HMCN1, HOPX, HOXC8, HPS3, HTRA1, HTRA3, ICAM1, IDO1, IFI16, IFI27, IFI35, IFI44, IFI44L, IFI6, IFIH1, IFIT1, IFIT2, IFIT3, IFIT5, IFITM1, IFITM3, IFNGR2, IGF2, IKBKE, IL15RA, IL18BP, IL32, IL34, IL4I1, INHBA, INPP5F, INTS12, IQGAP2, IRF1, IRF2, IRF7, IRF9, ISG15, ISG20, ISLR, ITGA11, ITGB2, ITGB5, JAK2, JCAD, KCTD11, KIAA0930, KIAA1217, KIAA1755, KIF26B, KIF2A, KIFAP3, LAP3, LEF1, LGALS3BP, LGALS9, LIMD2, LMO7, LOXL1, LPIN2, LRCH1, LRIG1, LRRC15, LRRC61, LSM12, LSS, LY6E, MAFB, MAP4K5, MARVELD1, MAT2B, MAX, MCM3AP, MCUB, MDK, MDN1, MEGF6, MFAP2, MFSD12, MICAL2, MICALL2, MIIP, MLKL, MMP11, MMP13, MMP14, MMP2, MOV10, MRAS, MSRB3, MTMR11, MX1, MX2, MXRA5, MXRA8, MYD88, MYH9, MYO1D, MYO9B, MYOF, N4BP1, NADK, NAPA, NBN, NBPF1, NBPF14, NBPF9, NCOR2, NEK6, NET1, NFE2L3, NFKBIE, NGRN, NICOL1, NID2, NINJ1, NINJ2, NIPSNAP3A, NLRC5, NMI, NOD1, NOX4, NRAS, NRBF2, NRBP1, NREP, NRN1, NRP2, NT5C3A, NT5E, NTM, NUB1, NUDCD1, NUP62, NXN, OAS1, OAS2, OAS3, OASL, ODF2L, OGFR, OLFML2B, OPTN, OSBPL5, OTUD4, OXSR1, P3H3, PARP10, PARP12, PARP14, PARP4, PARP8, PARP9, PATL1, PAXX, PDE7A, PDGFRB, PDGFRL, PDLIM5, PDXK, PGAP6, PHACTR4, PHF11, PIKFYVE, PIP5K1C, PLAAT4, PLEC, PLEKHA4, PLPP4, PLSCR1, PLXNA1, PLXNC1, PMAIP1, PMEPA1, PML, PNPT1, PODNL1, POLM, POLR3D, PPA1, PPFIBP1, PPIC, PPM1F, PPM1K, PPP1R18, PPP3CC, PRICKLE1, PRKD2, PRMT2IP, PRRX1, PRSS23, PSEN1, PSMA3, PSMA6, PSMB10, PSMB8, PSMB9, PSME1, PSME2, PTGER3, PTGFRN, PTHLH, PTK7, PTPRD, PTTG1IP, PYCARD, PYCR1, RAB24, RAB31, RAI14, RALB, RANBP9, RANGAP1, RARRES1, RASGRF2, RBCK1, RBM43, RBMS2, RCC2, RELA, RELB, RGS16, RIC1, RIGI, RIN2, RIPK2, RNF114, RNF144A, RNF149, RNF19B, RNF213, RNF34, ROR2, RPS6KA4, RSAD2, RTP4, RUNX1, RUNX2, S100A16, SAMD9, SAMD9L, SAMHD1, SBF1, SBNO2, SCARF2, SCLT1, SCO2, SCT, SCUBE2, SDC1, SEC16A, SECTM1, SELENOM, SEPTIN8, SETX, SFT2D2, SGIP1, SGPL1, SH3PXD2B, SHFL, SHISA5, SHOX2, SIPA1L1, SLAMF8, SLC12A7, SLC15A3, SLC1A3, SLC25A28, SLC30A5, SLC41A2, SLC6A6, SLC7A6, SLC7A6OS, SLFN11, SLFN5, SMCHD1, SMCO4, SMG1, SMIM29, SMURF1, SNX10, SNX29, SNX7, SNX9, SOAT1, SOCS1, SOS1, SP100, SP110, SP140L, SPARC, SPATA13, SPATS2L, SPCS3, SPECC1, SPHK1, SPOCK1, SRGAP2, ST6GAL2, STAP2, STARD13, STAT1, STAT2, STAT6, STEAP1, STK17B, STXBP5, SULF1, SULF2, SUMO3, SUSD6, SYNDIG1, SYNE2, SYTL2, TANC2, TAP1, TAP2, TAPBP, TBK1, TCIRG1, TDO2, TENM4, TESK1, THBS2, THEMIS2, THY1, TIMP2, TLR3, TMEM131, TMEM140, TMEM87B, TMSB10, TNFAIP6, TNFRSF14, TNFSF10, TNFSF13B, TNIP1, TNS3, TOMM5, TPBG, TPST2, TRAF2, TRAFD1, TRANK1, TRIM14, TRIM21, TRIM22, TRIM25, TRIM38, TRIM5, TRIM56, TRIM69, TSKU, TSPAN5, TSPO, TSTD2, TWIST1, TYMP, UBA7, UBD, UBE2L6, UBE2Z, UBR2, UNC5B, UNC93B1, UQCRHL, USF1, USP15, USP18, USP28, UVRAG, VAMP5, VCAM1, VCAN, VDR, VGLL4, VOPP1, VPS13B, WARS1, WASHC4, WBP1L, WDFY1, WDR81, WDR86, WIPF1, WNK1, WWC3, XAF1, XG, XRN1, YDJC, YEATS2, YKT6, YTHDC2, ZBED1, ZC3H11A, ZC3HAV1, ZDHHC5, ZFAND3, ZFHX4, ZMIZ2, ZNF260, ZNF431, ZNF436, ZNF469, ZNF496, ZNF618, ZNF668, ZNFX1, ZSWIM4

Column: Table1.xlsx-Table_S9-Du_PanCancer_ISG15_TPC
Genes (411): ABHD16A, ACP2, ACP5, ACSL4, ADA, ADAM10, ADAM12, ADAR, ADCY4, ADGRE2, ADGRE5, AFAP1L2, AFF1, AGRN, ANAPC2, ANKFY1, ANKIB1, ANPEP, APCDD1, APOBEC3G, APOL1, APOL2, APOL3, APOL4, APOL6, ARHGAP12, ARHGAP26, ARHGAP44, ARSA, ATOX1, B2M, BACH1, BATF2, BATF3, BAZ2A, BCL3, BIRC3, BST2, BTN3A1, BTN3A2, BTN3A3, C19orf12, C1R, C1RL, C1S, C2, C5orf15, CACNA2D1, CADM1, CALCOCO2, CAMKK2, CARD16, CARS1, CASP1, CASP4, CASP7, CCDC102B, CCL8, CCM2, CCND2, CCND3, CD40, CD47, CD68, CD74, CEP57L1, CFB, CFH, CHMP5, CHN1, CHST11, CIMAP1B, CINP, CLEC2B, CLSTN3, CMPK2, CNDP2, CNP, COBLL1, CPXM1, CREBRF, CST3, CTNNBL1, CTSO, CTSS, CXCL10, CXCL16, CXCL9, CXorf38, CYB561, CYB5A, DDHD1, DDX60, DDX60L, DECR1, DEPP1, DGLUCY, DLX5, DNAJA1, DNPEP, DPYD, DRAP1, DTX3L, DYNLT1, ECEL1, ECHDC1, EGFL6, EIF2AK2, EPSTI1, ERAP1, ERAP2, ERP44, ETV3, ETV7, EVA1B, FAM110B, FAM241A, FBXO32, FBXO6, FJX1, FKBP11, FLT3LG, FMR1, GBP1, GBP2, GBP3, GBP4, GLI3, GLIPR2, GLRX, GMFG, GMPR, GNB4, GOLM1, GPBP1, GRINA, GRN, GSDMD, GSTO1, GUCY1B1, HAPLN3, HELZ2, HERC5, HERC6, HIF1A, HLA-A, HLA-B, HLA-C, HLA-DPA1, HLA-DPB1, HLA-DRA, HLA-DRB1, HLA-E, HLA-F, HOPX, HSPA6, ICAM1, ICAM2, IDO1, IFI16, IFI27, IFI35, IFI44, IFI44L, IFI6, IFIH1, IFIT1, IFIT2, IFIT3, IFIT5, IFITM1, IFITM3, IFNGR2, IL15RA, IL18BP, IL32, IMPA2, ING1, IRF1, IRF2, IRF7, IRF8, IRF9, ISG15, ISG20, ITGA4, JADE2, JAK2, KARS1, KCNE4, LAMB3, LAP3, LCORL, LCP2, LDLRAD3, LEPROTL1, LGALS3BP, LGALS9, LIMA1, LIMD2, LMO4, LY6E, LY96, LYPD1, LYSMD2, MAN1A1, MAN2B1, MAX, MBD4, MDK, MFSD12, MGP, MLKL, MOV10, MRPS22, MSC, MVP, MX1, MX2, MYD88, N4BP1, NAPA, NBN, NCOA7, NDC80, NECAP2, NFKB2, NLRC5, NMI, NNMT, NPNT, NUB1, OAS1, OAS2, OAS3, OASL, ODF2L, OGFR, OLFML1, OLFML3, OPTN, OSMR, P2RX4, PANX1, PARP10, PARP12, PARP14, PARP9, PARVB, PCOLCE, PDIA3, PELI1, PFKFB3, PHF11, PHF21A, PIK3R3, PIM3, PLA2G4C, PLAAT4, PLCE1, PLSCR1, PLXDC1, PMAIP1, PML, PNKP, PNPT1, POLD4, POPDC2, PPA1, PPM1K, PRDM1, PRR16, PSMA3, PSMA4, PSMA6, PSMB10, PSMB2, PSMB8, PSMB9, PSME1, PSME2, PTN, PTPN2, PTPRA, PYCARD, QKI, RAB24, RAB31, RBCK1, RBP5, RCN1, RDH14, RELB, REM1, RIGI, RIPK2, RNF114, RNF213, RPP38, RSAD2, RTP4, SAMD9, SAMD9L, SAMHD1, SAT1, SBNO2, SCARB2, SCLT1, SCPEP1, SDSL, SEC11C, SEC14L1, SERPINF1, SERPING1, SETX, SFSWAP, SHFL, SHISA5, SHKBP1, SIAE, SIRT7, SIX1, SLC52A2, SLFN5, SMCHD1, SMCO4, SMIM29, SMOC2, SNX6, SOAT1, SOCS1, SOD2, SP100, SP110, SP140L, SPSB1, SPTLC2, SSTR2, STAT1, STAT2, STOM, STX17, TAP1, TAP2, TAPBP, TAPBPL, TBC1D2B, TCF12, TDO2, TIMP1, TM9SF1, TM9SF4, TMEM132A, TMEM140, TMEM179B, TMEM219, TMEM35B, TMEM74B, TMEM87B, TNFAIP2, TNFAIP3, TNFAIP6, TNFRSF14, TNFRSF1A, TNFSF10, TNFSF13B, TNIP1, TNS3, TRAFD1, TRANK1, TRIM21, TRIM22, TRIM25, TRIM26, TRIM37, TRIM38, TRIM56, TRIM69, TRPC6, TSPAN15, TWIST1, TYMP, UBA7, UBD, UBE2A, UBE2E1, UBE2L6, UBR2, UGCG, USP15, USP18, UVRAG, VAMP5, VAMP8, VCAM1, VRK2, WARS1, WASHC4, WASL, WDFY1, WHR1, WNT6, WWC3, XAF1, XRN1, ZBTB20, ZC3HAV1, ZNF24, ZNF267, ZNF618, ZNFX1

Column: Table1.xlsx-Table_S9-Du_PanCancer_LAMP5_ECM-CAF
Genes (702): A1BG, AAK1, ABCA2, ABCC5, ABHD2, ABI2, ABRACL, ACTA2, ACTN1, ACTR2, ACVR2A, ADAM12, ADAM19, ADAMTS12, ADAMTS2, ADAMTS6, ADAMTSL2, ADGRA2, ADO, AEBP1, AFAP1, AFAP1L2, AGPAT5, AGRN, AKAP11, AKAP13, AKT3, AKTIP, ALDH1L2, AMOTL1, ANGPT2, ANKH, ANKRD50, ANKRD6, ANO1, ANO6, ANOS1, ANTXR1, AP3M2, APBB2, ARAP1, ARCN1, ARFGAP1, ARHGAP1, ARHGAP32, ARHGDIB, ARHGEF17, ARHGEF40, ARHGEF7, ARHGEF9, ARID1B, ARMH4, ARPC1A, ARPC1B, ARPC2, ASPN, ATL1, ATOSB, ATP10A, ATP13A2, ATXN1, ATXN2, AZIN2, B3GALT6, B4GALT2, BBLN, BCAR1, BGN, BHLHE41, BICD1, BMP1, BMPR2, BOC, BPNT2, C11orf24, C1QTNF4, C1QTNF6, C1orf54, C2orf68, C3orf80, CALD1, CALU, CAND1, CAP1, CBX6, CCDC102B, CCDC28B, CCDC34, CCDC74A, CCM2, CCN4, CCNQ, CD200, CD248, CD276, CDC42BPB, CDC42EP3, CDH11, CDK2AP1, CDK6, CDKL5, CDKN2A, CDKN2B, CENPB, CERCAM, CFI, CGNL1, CHN1, CHPF, CHPF2, CHST11, CILP, CKAP4, CLDN11, CLEC11A, CLIP2, CMTM3, CMTR2, COL10A1, COL15A1, COL16A1, COL18A1, COL1A1, COL1A2, COL3A1, COL4A1, COL4A2, COL5A1, COL5A2, COL5A3, COL6A1, COL6A2, COL6A3, COL8A1, COLEC11, COMP, COPG1, CPNE2, CPT1C, CRABP2, CREB3L1, CREB3L2, CROCC, CSAD, CSGALNACT2, CSNK1G2, CST1, CST2, CSTF3, CTBP1, CTHRC1, CTIF, CTNNB1, CTNNBIP1, CXXC5, CYP1B1, CYSTM1, CYTH3, DAAM1, DACT1, DAG1, DAP, DCBLD1, DCBLD2, DEPTOR, DERL3, DGCR8, DGKH, DHX33, DIO2, DIP2B, DIP2C, DLGAP4, DNAJC5, DOCK1, DOCK6, DPEP1, DPYSL3, DSG2, DYRK1A, DYRK2, EDNRA, EFNA4, EFNB1, EFR3A, EGR2, EIF4E2, EIF5A2, ELK1, ELN, EML3, EML4, ENC1, ENG, ENPP1, ENTPD1, EPDR1, EPHA3, EPHB2, ETS1, ETV1, EVA1A, EVA1B, EVL, EXTL3, F2R, F2RL2, FADS2, FAM120A, FAM168A, FAM20C, FAP, FASN, FAT1, FBLN2, FBN1, FBXO32, FGD6, FHIP2B, FHL3, FKBP14, FLCN, FLNA, FMNL3, FMO1, FMOD, FN1, FNBP1L, FNDC1, FNIP2, FNTB, FOXK2, FOXS1, FRY, FRZB, FURIN, FUT8, FZD2, FZD8, GADD45A, GAS2L1, GASK1B, GGCT, GGT5, GJB2, GLI1, GLI2, GLIS2, GNAQ, GNB1, GOLGA3, GOLIM4, GOLM2, GOLT1B, GPATCH2, GPBAR1, GPC1, GPM6B, GPR107, GPR153, GPX7, GPX8, GRP, GTF3C1, GUCY1A1, GUCY1A2, GUCY1B1, GXYLT2, HCFC1R1, HDLBP, HECTD3, HES4, HEY1, HEY2, HEYL, HIC1, HMGB3, HMGXB3, HOPX, HOXB2, HOXB3, HOXB4, HSPG2, HTRA3, HYAL2, IARS1, IDH2, IDS, IFT20, IGFBP2, IGFBP5, IGFBP7, IMPACT, INAFM1, INHBA, INPP4A, INPPL1, INS, IQGAP2, IQSEC1, IRAK1, IRF4, ISLR, ITGA1, ITGAV, ITGB1, ITGB5, ITGBL1, ITPRIPL2, JAG1, JCAD, KANK2, KAT2A, KCNE4, KCNMB1, KDELR3, KDM1A, KHDC4, KIAA0930, KIAA1217, KIAA1755, KIF26B, KLF12, KPNA1, KRT7, LAMB1, LAMP5, LARP1, LAYN, LEF1, LGALS9, LGR4, LIMD2, LIMK1, LIMS2, LMO7, LOXL1, LRP12, LRRC15, LRRC17, LRRC32, LRRC8A, LTBP2, LXN, LY96, LZTS1, MAGED1, MAGEH1, MAP1A, MAP1B, MAP4K4, MAP4K5, MAP7D1, MAPKAPK2, MARCKS, MARVELD1, MAST2, MATN3, MAZ, MDFI, MDK, MEGF6, MEIS2, MEIS3, MEST, MFAP2, MGP, MGRN1, MIB1, MICAL2, MICU3, MLLT3, MMP11, MMP14, MMP16, MMP28, MMP7, MMS19, MOXD1, MPDZ, MPRIP, MRAS, MRI1, MSI2, MSL3, MSN, MSRB3, MTCL2, MTHFD1L, MXRA5, MYH9, MYL9, MYO19, MYO1B, MYO1C, MYO1D, MYO1E, MYO9B, NAT9, NBPF1, NBPF10, NBPF14, NBPF15, NCKAP1, NCKAP5L, NCOR2, NCS1, NDST1, NEDD4, NES, NEURL1B, NF1, NGFR, NICOL1, NID2, NINJ2, NISCH, NKD2, NLRP1, NOTCH1, NOTCH3, NOX4, NPLOC4, NPR3, NR2F2, NREP, NRP1, NRXN2, NT5DC2, NTM, NUMBL, OLFM2, OLFML2B, ORAI2, P3H1, P4HA3, PACS1, PACS2, PALLD, PCDH7, PCSK1N, PDE3A, PDGFC, PDGFRB, PDLIM2, PDLIM5, PDLIM7, PELO, PFDN1, PHF2, PHLDA3, PHLDB1, PHTF2, PHYHIP, PIAS3, PIP5K1C, PITRM1, PKD2, PKDCC, PKN1, PLCB3, PLEKHG2, PLEKHH3, PLPP4, PLXDC1, PLXDC2, PLXNA1, PLXNC1, PLXND1, PMEPA1, POFUT4, POGLUT2, POLR3D, POSTN, PPIC, PPP1R13L, PRAF2, PRELP, PRICKLE1, PRKD3, PRMT2IP, PRR5L, PRRC1, PRRX1, PRSS23, PRSS35, PTCH2, PTEN, PTGFRN, PTK7, PTPA, PTPDC1, PXDN, PYCR1, QPCT, RAB31, RAB6A, RAI14, RALGAPB, RAMP1, RAP2B, RASAL2, RASL11B, RASSF2, RBM6, RCBTB2, RCN3, RECQL, REEP3, REG1A, RGMB, RGS4, RHOBTB1, RIN2, RNF144A, RNF152, RNF180, RNF24, RPL36A, RUNX1, RUSC2, S1PR3, SCG5, SDC1, SEC14L2, SEC16A, SEC23A, SEC24D, SEC31A, SELENON, SEPHS1, SEPTIN11, SEPTIN4, SEPTIN6, SEPTIN8, SERINC5, SERPINH1, SESN3, SEZ6L2, SFRP2, SFRP4, SGIP1, SGMS2, SGPL1, SH3PXD2A, SIPA1, SIRAL2, SKI, SKIC3, SKIL, SLC12A7, SLC12A8, SLC16A2, SLC29A1, SLC36A1, SLC41A2, SLC44A1, SLC46A3, SLC49A3, SLC6A6, SLIT2, SMAD2, SMAD7, SMARCA4, SMC4, SMC6, SMCO4, SOCS5, SORBS2, SOX4, SPARC, SPATS2, SPATS2L, SPECC1, SPHK1, SPICE1, SPIN1, SPINK1, SPOCK1, SPON2, SPP1, SPPL2B, SPRED2, SPTLC2, SQLE, SRPX2, SSH1, SSR3, ST3GAL2, ST6GAL2, STK17B, STRA6, STRN4, STX7, SUGCT, SULF1, SULF2, SUSD2, SUSD6, SVIL, SYMPK, SYNJ2, SYNPO, SYT11, SYTL2, TAFA5, TAGLN, TASOR2, TAX1BP3, TBC1D1, TBC1D16, TBC1D8B, TCEAL8, TCF3, TCF4, TDO2, TENM3, TENM4, TENT2, TFPT, TGFB1, TGFB3, TGFBR1, TGM2, THBS2, THBS4, THSD4, THY1, TIMP1, TIMP3, TM9SF3, TMEM119, TMEM132A, TMEM167A, TMEM181, TMEM200A, TMEM204, TMEM214, TMEM87B, TMSB10, TMTC3, TNFAIP6, TNFRSF21, TNN, TNRC6C, TNS1, TNS3, TP53, TP53I3, TPM1, TPST2, TRAM2, TRIB2, TRIM37, TRIO, TRO, TRPS1, TSHZ2, TSPAN17, TSPAN9, TTC3, TTC9C, TTL, TTLL3, TTYH3, TYROBP, UACA, UBE2Q1, UBE2W, UBTD1, UBTF, UNC5B, UQCC5, UROS, USO1, USP22, VCAN, VDR, VGLL4, VIRMA, VMP1, WIPF1, WIZ, WNT5A, WWC3, WWTR1, XYLT1, YIF1A, YKT6, ZBED1, ZCCHC24, ZEB1, ZMAT3, ZMIZ2, ZNF275, ZNF423, ZNF469, ZNF532, ZNF599, ZNF668, ZNF704, ZYG11B

Column: Table1.xlsx-Table_S9-Du_PanCancer_MYH11_myoFib
Genes (562): A2M, ABCC9, ABTB1, ACOT7, ACTA2, ACTB, ACTG2, ACTN1, ACTN4, ACTR3, ADAM19, ADAMTS1, ADAMTS4, ADAMTS6, ADAMTS9, ADCY6, ADGRF5, ADGRL3, ADIRF, ADISSP, AGT, AKAP1, AKAP12, AKT3, ALCAM, ALDH1B1, ALYREF, ANAPC15, ANGPT1, ANGPT2, ANO1, ANXA6, AOC3, AOPEP, APCDD1, ARHGAP1, ARHGAP10, ARHGAP15, ARHGAP29, ARHGAP42, ARHGAP6, ARHGDIB, ARHGEF17, ARHGEF25, ARHGEF7, ARID1A, ARID4A, ARID5A, ARL4A, ARMC8, ARPC2, ASAP2, ATG101, ATL2, ATP1B3, ATP2B4, ATP5F1C, ATP5IF1, AVEN, B3GALNT2, B3GNT2, BCAM, BCL2L1, BOD1L1, BOLA3, BRD7, BRI3, C11orf96, C12orf75, C1orf54, C5orf24, C8orf82, CACNA1H, CALD1, CALM1, CAMK2N1, CAP1, CAP2, CARD16, CAV1, CAV2, CAVIN1, CAVIN3, CBX7, CCDC102B, CCDC107, CCDC3, CD151, CD24, CD81, CD9, CDC42BPA, CDC73, CDH13, CDH2, CDH6, CDK6, CDS2, CEP85L, CFAP298, CFL1, CFL2, CHCHD10, CHLSN, CKB, CLIC4, CLMN, CMC2, CMIP, CNN1, CNTN4, COBLL1, COL18A1, COL4A1, COL4A2, COL9A1, COLEC11, COMMD7, CORO1C, COTL1, COX14, COX17, COX7A1, COX7A2, COXFA4, COXFA4L2, CPED1, CPM, CRIM1, CRIP1, CRIP2, CRTC3, CRYAB, CSRNP2, CSRP1, CSRP2, CTCF, CTDSPL, CTSZ, CYCS, DAB2IP, DACH1, DACT3, DDAH1, DEK, DIO2, DIPK1A, DIPK2A, DIXDC1, DKK3, DLC1, DMD, DNAJC21, DOCK6, DSTN, DUS1L, DUSP14, DUSP22, DYNC1I2, DYNC1LI2, DYNLT3, ECE1, ECI1, ECRG4, EDIL3, EDNRB, EFHD1, EHBP1L1, EHD2, EIF1AY, EMID1, ENAH, ENC1, ENDOD1, ENTPD1, EPAS1, EPB41L1, EPHA3, EPN2, EPS8, EVI5, FAF1, FAM89B, FAT1, FAT4, FBLIM1, FBN2, FBXL22, FBXO9, FERMT2, FGD4, FHL1, FHL3, FILIP1, FILIP1L, FJX1, FLNA, FMO3, FOXF1, FOXF2, FOXN2, FOXS1, FRY, FRZB, GAMT, GJA4, GJC1, GLI1, GLIPR1, GLRX5, GNA11, GNAS, GNB1, GPRC5C, GUCY1A1, GUCY1A2, GUCY1B1, H1-10, HABP4, HAGH, HDGFL2, HDGFL3, HES1, HES4, HEXIM1, HEYL, HHIP, HIP1, HIPK2, HNRNPD, HNRNPU, HOPX, HSD17B6, HSDL2, HSPA2, HSPB1, HTT, ID3, ID4, IER5, IER5L, IFT81, IGFBP7, ILK, IMPA2, INAFM1, INPP4B, INTS12, INTU, IRAG1, ISYNA1, ITGA1, ITGA9, ITGB1, ITM2C, ITPR1, ITPRID2, JAG1, JUND, KANK2, KANSL1, KCNE4, KCNJ8, KCNMB1, KCTD10, KIAA0040, KIF16B, KIF5B, KLF11, KLF2, KLF9, KLHL23, KPNA4, KRT18, KTN1, LAMA5, LBH, LBR, LDLRAD3, LDLRAD4, LGALSL, LHFPL6, LIMS2, LMOD1, LOXL2, LPP, LRRC32, LRRC8A, LTBP1, LURAP1L, LYSMD2, MAGED2, MAP1B, MAP3K20, MAP3K7CL, MAP4, MARCHF2, MCAM, MCU, ME1, MEF2C, MEF2D, METTL5, MFGE8, MGLL, MICAL2, MIF4GD, MINDY2, MOB1B, MPRIP, MRGPRF, MRPL33, MRPL42, MRTFB, MSN, MSRB3, MT-ATP6, MT-CYB, MTA3, MTHFD2, MXD4, MYH11, MYH9, MYL12A, MYL6, MYL9, MYLK, MYOCD, MZT2B, NAA10, NAB1, NAP1L4, NCK2, NCKAP1, NDRG2, NDUFA12, NDUFAF4, NDUFB8, NEDD9, NEO1, NES, NEURL1B, NEXN, NFASC, NHERF2, NIBAN1, NIBAN2, NID1, NLRP1, NOTCH3, NPNT, NPTN, NR2F2, NSMCE4A, NUDT4, OAZ2, OLFML2A, OSBPL10, OSTM1, OTULINL, P2RY14, PACSIN2, PALLD, PARM1, PAWR, PCDH7, PCGF5, PCSK1N, PCSK7, PDCD7, PDCL3, PDE1A, PDE3A, PDE5A, PDGFA, PDGFC, PDHB, PDIA5, PDLIM3, PDLIM5, PDLIM7, PELO, PFKP, PFN1, PGF, PGM5, PHLDA1, PHLDA2, PHLDB2, PICALM, PIK3C2A, PINK1, PIP4K2A, PITX1, PLEKHA3, PLEKHG2, PLEKHH3, PLEKHO1, PLN, PLS3, PMEPA1, POLR1F, PPP1R12A, PPP1R12B, PPP1R12C, PPP1R14A, PPP1R14B, PPP1R35, PPP2CB, PPP2R5C, PRKACA, PRKAR2B, PRKG1, PROM1, PSME3, PTCH1, PTEN, PTK2, PTMA, PTMS, PTN, PTP4A3, PTS, RAB23, RABGAP1, RABL6, RAC1, RALGPS2, RAP2A, RAPGEF2, RASGRP2, RASL11A, RBM12, RBPMS, RCAN2, RCOR1, RCSD1, RERG, RESF1, RFLNB, RGS16, RGS5, RHOC, RHOQ, RIT1, RNF152, RNF180, RNF20, RNPEPL1, ROBO2, ROCK1, ROCK2, RPS4Y1, RSU1, RYBP, S1PR3, SAE1, SBDS, SELENOW, SEMA5A, SEPTIN10, SEPTIN4, SEPTIN7, SEPTIN9, SERP2, SET, SGCA, SH3BGRL, SH3GLB2, SH3RF1, SIRAL2, SLC12A2, SLC24A3, SLC25A25, SLC25A4, SLC25A5, SLC8A1, SLMAP, SMAD9, SMAP2, SMARCD3, SMIM10, SMTN, SNRK, SNTA1, SORBS1, SORBS2, SORT1, SOX4, SPARCL1, SPECC1, SPP1, SRGN, SSBP4, STAT5B, STK11, STK38L, STMN2, SUGCT, SUN2, SYNE2, SYNGR2, SYNPO2, SYT11, SYTL2, TAGLN, TBC1D1, TBL1X, TBX2, TCEAL1, TCEAL3, TCEAL4, TEAD2, TEAD3, TEN1, TES, TET2, TGFB1I1, THSD4, TIMM17B, TINAGL1, TLE1, TLE4, TLE5, TLN1, TM4SF1, TMEM47, TMSB4X, TNC, TNFSF12, TNS1, TOB1, TP53INP2, TPM1, TPM2, TPM4, TPPP3, TRAF5, TRAK2, TSEN15, TSPAN15, TSPAN2, TTLL7, TUBA1A, UACA, UBA2, UBE2M, UBE2S, UTRN, VASP, VCL, VEZF1, VWA1, WDR1, WFDC1, WFDC2, WNT2B, WTIP, YAF2, YPEL2, ZEB2, ZFHX3

Column: Table1.xlsx-Table_S9-Du_PanCancer_NPNT_TrsFib
Genes (804): A2M, AAAS, AAMP, AASS, ABCA6, ABCA8, ABCA9, ABCC9, ABCD4, ABHD14A, ABI3BP, ABTB1, ACAA1, ACO1, ACO2, ACTL6A, ADAM9, ADAMTS8, ADAMTSL2, ADARB1, ADH1B, ADIRF, ADM, AGGF1, AGO2, AGO3, AGTR1, AK1, AK3, AKAP11, AKAP9, ALAD, ALDH1A1, ALDH2, ALDH6A1, ALG13, ALG2, AMZ2, ANG, ANGPT1, ANKS3, ANO1, ANTXR2, ANXA1, AOC3, APLP2, APOC1, AQP3, ARAF, ARAP1, ARHGAP15, ARHGAP5, ARHGDIB, ARL14EP, ARL2, ARL3, ARL6IP5, ARL6IP6, ARPC5, ATF6, ATP1A1, ATP5MJ, ATP5MK, ATP5PO, ATP6AP2, B4GALT3, BAG4, BAMBI, BBS2, BCAS3, BCHE, BCL7C, BDP1, BKGD, BLOC1S1, BLOC1S2, BLTP1, BLVRB, BMP5, BNIP2, BOD1, BRMS1, BTG1, BTG2, BUD23, C14orf132, C15orf61, C1QA, C1QB, C1QTNF2, C1QTNF7, C1R, C1orf35, C7, CAB39L, CADM1, CAMK2N1, CAPZA1, CASP7, CAVIN2, CBLB, CCBE1, CCDC102B, CCDC43, CCL18, CCL21, CCL4, CCN1, CCN2, CCN5, CCNDBP1, CCNT2, CCS, CD14, CD302, CD4, CD46, CD52, CD59, CD74, CD82, CDC42SE1, CDK5RAP3, CDKN1B, CDO1, CDR2, CELF1, CELF2, CENPT, CENPV, CEP290, CEP95, CES1, CFAP20, CFAP68, CFH, CFI, CH25H, CHD6, CHLSN, CHP1, CHRDL1, CIBAR1, CITED2, CKB, CLPTM1, CMAS, CMC1, CMTM6, CNBP, CNPPD1, CNPY2, COA5, COIL, COL13A1, COL21A1, COL6A6, COLEC11, CPSF6, CPVL, CRELD1, CRIM1, CRIPT, CRYAB, CSRP1, CSTA, CTDSPL, CTSD, CTSF, CXXC1, CYB5A, CYBA, CYBRD1, CYP27A1, DAAM1, DALRD3, DCP1A, DDRGK1, DDX1, DDX18, DDX49, DDX54, DECR1, DEPP1, DFFA, DGCR2, DGCR6L, DGUOK, DHPS, DHRS4L2, DHX15, DHX29, DKK3, DLC1, DMAC2L, DNAJC30, DNAJC4, DNAJC7, DNAJC8, DOCK4, DPT, DPY30, DPYSL2, DSEL, DST, DUSP6, DYNC2H1, DYNC2LI1, EAPP, ECHDC1, ECM2, ECRG4, ECSIT, EFHC1, EIF3E, EIF3L, EIF4A1, EIF4A2, ELF2, ELMOD2, ELN, ELOF1, ELP6, EMC3, EMP2, ENG, ENPP2, EPHX1, EPS15, ERGIC2, ERI3, ERP44, ETFA, ETHE1, ETV1, EXOG, EXOSC8, EZR, F10, FABP4, FAM174A, FAM204A, FAM228B, FAM229B, FAM43A, FAM53C, FASTK, FAXDC2, FBLN5, FBP1, FBXL12, FBXO11, FBXO3, FCER1G, FCGRT, FEZ1, FGF7, FGFR4, FHL1, FHOD1, FIBIN, FILIP1, FKBP7, FMO2, FMO3, FOXO3, FRMD4B, FRZB, FUCA1, FXYD1, FXYD6, G0S2, G3BP1, GABARAPL2, GALK2, GALM, GATA6, GATAD1, GDF10, GLO1, GLRX3, GNPDA2, GOLM2, GON4L, GOSR1, GPC3, GPM6B, GPN3, GPX1, GPX3, GRPEL1, GSTM5, GTF2F2, GUCY1A1, GULP1, GYPC, H2AJ, HARS1, HBA2, HBB, HERC2, HGF, HIF3A, HIKESHI, HIPK1, HIVEP3, HLA-DMA, HLA-DPA1, HLA-DPB1, HLA-DQA1, HLA-DQB1, HLA-DRA, HLA-DRB1, HLA-DRB5, HMCN1, HMGB2, HMOX2, HOXA5, HOXB5, HPS4, HSD11B1, HSD17B12, HSD17B4, HSPB2, HSPB6, HTRA2, IAH1, ICE2, ID2, IER3IP1, IFT38, IGBP1, IGSF10, IL15RA, IL16, IL6, ING4, INMT, INSR, INTS10, IRAK3, IRF2, IRF2BPL, IRF3, IRS2, ISCA2, ISOC1, ITFG1, ITFG2, ITGA2, ITGA8, ITGB3BP, ITGBL1, ITIH5, JKAMP, KAT6B, KCNJ8, KCNK6, KCNS3, KDM6B, KIAA0040, KIAA0319L, KITLG, KLHDC2, KLHL7, KMT2A, LAPTM5, LBH, LIFR, LIMCH1, LITAF, LMBR1L, LMCD1, LPL, LRRFIP2, LRRN3, LSAMP, LSM4, LTBP2, LTBP4, LUC7L3, LURAP1L, LYZ, MACF1, MAEA, MAFK, MAGT1, MAL, MAMDC2, MANBA, MAOB, MARCHF5, MAU2, MBNL2, MCEE, MCOLN3, MDFI, MEAF6, MED11, MED13L, MED31, MED4, MEOX2, MESD, METTL23, METTL3, MFAP4, MGP, MICA, MICALL2, MIDEAS, MKRN1, MME, MMP23B, MOXD1, MPDU1, MPHOSPH10, MR1, MRFAP1, MRPL23, MRPL28, MRPL54, MRPS14, MRPS22, MRPS23, MRPS31, MRPS5, MRPS7, MSL1, MT1A, MT1M, MT2A, MTERF4, MTRES1, MTSS1, MUL1, MYH10, MYLIP, MYLK, MYO10, MYO1B, N4BP2L2, NABP1, NAP1L1, NBEAL1, NBL1, NCAM2, NCBP2, NCBP2AS2, NDRG2, NDUFA10, NDUFA11, NDUFB3, NDUFB8, NDUFC2, NDUFS2, NDUFS4, NDUFV1, NDUFV3, NEMF, NEXN, NFASC, NFIA, NFIB, NGDN, NHSL2, NKD2, NOA1, NOAZFP, NOL11, NOP53, NOSIP, NOVA1, NPEPPS, NPNT, NPRL3, NR2F1, NR2F2, NRP1, NSFL1C, NUCKS1, NUDT1, NUDT9, NUMA1, NUMB, NUPR1, NXT1, OBSL1, OGFOD3, OLFML3, OMG, OSBP, OXR1, PCNX4, PDE4D, PDE5A, PDLIM2, PEAK1, PEBP1, PEF1, PELO, PER1, PES1, PFDN6, PGAP1, PGAP2, PHF1, PIEZO2, PIH1D1, PIN1, PIN4, PJA2, PKD2, PKIG, PLA2G5, PLAC9, PLEKHH2, PLS3, PLTP, PLXDC2, PLXNA2, PMF1, PMM1, PMP22, PNISR, PNKD, POGLUT3, POLDIP3, POLR2B, POLR2C, POLR2J3, POLR3GL, PPM1A, PPM1K, PPP1CB, PPP1R12B, PPP1R14A, PPP1R7, PPT1, PQBP1, PRCP, PRDM6, PRDX2, PRELP, PREPL, PRG4, PRKAA1, PRKCA, PRKRA, PRNP, PRPF31, PRXL2A, PSMC6, PSMD12, PSPC1, PTGDS, PTGIR, PTPN2, PTPRS, PWWP3A, PYCR2, QPRT, QSOX1, RAB1A, RAB21, RAB3GAP1, RAB3GAP2, RAB5A, RAB9A, RAF1, RAMP1, RARRES2, RASGEF1B, RASL12, RBM43, RBM6, RBP1, RERE, RERG, RETREG2, RFC1, RFXANK, RGCC, RGL2, RGN, RGS2, RGS3, RHOG, RHOT2, RILPL2, RIN2, RNF130, RNF14, RNF170, RNF19A, RNF5, ROBO2, RPA2, RPL7L1, RPS17, RPS20, RPS4Y1, RPS6KA3, RRAD, RSAD1, RTN4, RUFY1, RWDD4, RXRA, S1PR2, SAFB2, SAMD4A, SAMD8, SASH1, SAT1, SC5D, SCAMP2, SCGB1A1, SCGB3A1, SCN7A, SDHAF1, SEC62, SECISBP2, SELENOP, SEMA3B, SEPTIN1, SEPTIN7, SERPINB9, SERPING1, SFSWAP, SFT2D2, SFTPC, SGCA, SGTA, SHISA3, SIKE1, SKA2, SKAP2, SLC25A26, SLC29A1, SLC2A10, SLC2A4RG, SLC35A1, SLC35B1, SLC35F6, SLC38A5, SLC40A1, SLC44A2, SLC9A9, SLIT2, SLIT3, SMAD4, SMC1A, SMC5, SMIM29, SNAP23, SNAPIN, SND1, SNRNP70, SNRPN, SNX5, SOD1, SOD3, SPAG16, SPARCL1, SPCS2, SPECC1L, SPINT2, SPRY1, SPSB3, SPTBN1, SPTSSA, SREK1IP1, SRGAP1, SRGN, SRP68, SRSF1, SRSF5, SRSF6, ST3GAL1, ST3GAL4, ST6GALNAC6, STAG2, STING1, STK16, STK25, STK3, STON1, SULT1A1, SUN1, SVEP1, SVIP, TACC1, TACO1, TAF1, TAF12, TBCC, TBL1XR1, TBX2, TCEAL4, TCF21, TCIM, TEX264, TFPI, TGM2, THAP4, THAP7, THUMPD2, THUMPD3, TIMM9, TIMP3, TJP2, TMBIM4, TMED7, TMEM126B, TMEM150A, TMEM160, TMEM161A, TMEM18, TMEM234, TMEM237, TMEM245, TMEM37, TMEM59, TMEM60, TMEM80, TMEM98, TMT1A, TNFAIP8, TNFRSF14, TNFSF13B, TNXB, TOGARAM1, TOR1AIP1, TP53RK, TPGS2, TPPP3, TRAPPC2L, TRAPPC4, TRIM47, TRIP11, TRIQK, TSC22D1, TSN, TSPAN13, TSPAN4, TSPAN8, TTC17, TUG1, TYROBP, U2AF2, UACA, UBAC2, UFL1, UFSP2, UGP2, UPF2, UQCRB, UQCRFS1, USE1, USP11, USP47, USP53, UTP3, VAMP2, VAMP5, VAMP8, VDAC2, VEGFD, VEZT, VGLL3, VIRMA, VLDLR, VPS36, WASHC1, WDR11, WDR6, WDR91, WNT2, WSB1, XIAP, XPC, XPO1, YIF1B, YIPF4, YLPM1, ZBTB16, ZCCHC10, ZDHHC17, ZDHHC6, ZFAND2B, ZFP36L2, ZMAT5, ZNF106, ZNF224, ZNF37A, ZNF397, ZNF451, ZNF618, ZNF644, ZNF688, ZNF90, ZSCAN18, ZYX

Column: Table1.xlsx-Table_S9-Du_PanCancer_PI16_PanFib
Genes (710): AADACL2, ABCA10, ABCA6, ABCA8, ABCA9, ABHD14A, ABI3BP, ABL1, ABL2, ABLIM1, ACAT1, ACE, ACKR3, ACKR4, ACVRL1, ACYP1, ADA, ADAM15, ADAM33, ADAMTS16, ADAMTS5, ADAMTSL1, ADAMTSL3, ADAMTSL4, ADCY3, ADD1, ADD3, ADGRD1, ADH1B, ADH1C, ADI1, ADIRF, AGTR1, AHNAK, AHNAK2, AIF1L, AK1, AKAP12, AKR1C1, AKR1C2, AKR1C3, AKT2, ALDH1A1, ALDH3A2, AMD1, AMOTL2, ANG, ANGPTL1, ANGPTL2, ANGPTL5, ANK2, ANXA1, ANXA2, ANXA4, ANXA7, AOX1, AP3S1, APBB1IP, APOBEC3C, APOD, APP, APPL2, AQP1, AR, ARAP1, ARHGAP12, ARHGAP20, ARHGAP21, ARHGAP29, ARHGEF10, ARID5B, ARL2, ARL4D, ARL6IP5, ARMCX1, ASAP2, ASPA, ATP1A1, ATP2B4, ATP5PO, ATP6V0E2, ATP8B2, ATRAID, AVPI1, AXL, BAG2, BCKDHB, BDKRB2, BIN1, BLOC1S1, BLVRB, BMERB1, BOC, BST1, BTG2, C12orf75, C16orf89, C17orf58, C1QTNF2, C1QTNF3, C1QTNF7, C1R, C1S, C1orf21, C3, C6orf132, CAB39L, CADM3, CALHM2, CAMK1D, CAMK2N1, CAMKK2, CAPG, CARMIL1, CAST, CAT, CBLB, CBR3, CCDC51, CCDC69, CCDC80, CCN3, CCN5, CCNDBP1, CD109, CD24, CD248, CD34, CD47, CD55, CD58, CD59, CD63, CD81, CD9, CDA, CDC42EP2, CDKN1C, CDKN2C, CDO1, CDON, CELF2, CEP126, CERS4, CES1, CETN3, CFD, CHEK2, CHID1, CHPT1, CHRDL1, CHST12, CHST7, CILP, CKB, CKS1B, CLDN11, CLEC3B, CLIC2, CLIC3, CLN5, CLN8, CLTB, CLU, CMBL, CMSS1, CNTN4, COL14A1, COPRS, COPZ2, COX6C, CP, CPE, CPQ, CPVL, CPXM2, CRABP2, CREB5, CREBL2, CRIP1, CRY2, CRYAB, CRYL1, CST3, CSTB, CSTF2T, CTSF, CTSH, CUTC, CXCL12, CYB5A, CYBRD1, CYP27A1, CYP4B1, CYRIA, DAB2, DBN1, DCLK1, DCN, DCUN1D3, DDAH2, DENND5A, DEPTOR, DERA, DHRS1, DHRS3, DHRS4L2, DIAPH1, DIXDC1, DNMBP, DOCK11, DOCK4, DPM1, DPP4, DPT, DPYSL2, DUSP22, EBF1, EBF2, ECI2, ECM2, EEF2K, EFEMP1, EFHD1, EGFR, EHBP1, ELN, EMILIN2, EML1, EMP1, EMP3, EPB41L2, EPB41L3, EPHB6, EPHX1, EPS8L2, ERGIC1, F10, FABP3, FAIM2, FAM107A, FAM107B, FAM180A, FAM180B, FAM43A, FAXDC2, FBLN1, FBLN2, FBLN5, FBN1, FBXL3, FCGRT, FES, FEZ1, FGF7, FGFR1, FGL2, FHL1, FKBP5, FLNC, FLOT2, FLRT2, FMNL1, FOXO1, FOXP2, FSTL1, FXYD1, FYN, FZD4, GALNT11, GALNT12, GALNT15, GALNT16, GAS1, GAS7, GASK1A, GFPT2, GFRA1, GGPS1, GGT1, GK5, GLI3, GLIPR2, GLRX, GLUL, GPBAR1, GPC3, GPNMB, GPRC5A, GPRC5B, GPSM2, GPX3, GPX4, GREM2, GSDME, GSN, GSTM3, GSTM5, GUSB, H2AC25, H2AJ, HAND2, HAS1, HBA1, HBA2, HDAC4, HDAC7, HEXA, HEXB, HIBADH, HIF3A, HIGD1A, HMCN2, HMGB2, HOXA10, HPGD, HRCT1, HSD17B11, HSD17B14, HSD3B7, HSPA12B, HSPB2, HSPB6, HTRA3, IGF1, IGF2, IGFBP6, IGSF10, IL11RA, IL17RD, IL18, IL33, ING2, INSR, INTS6, IRF2BP2, ISLR, ITGB1BP1, ITIH5, ITM2A, ITM2B, ITSN2, JAM2, JCHAIN, KANK1, KAZALD1, KDM3A, KDSR, KLF12, KLF2, KLF3, KLF4, KRT222, KRT24, LAMA2, LAMB2, LAMP2, LAPTM4A, LARP6, LASP1, LDAF1, LEPR, LGALS3, LHFPL6, LIMA1, LIMS2, LMO3, LONRF1, LPAR1, LRP1, LRRC17, LRRC2, LRRK2, LRRN4CL, LSP1, LTBP3, LTBP4, LTC4S, LURAP1L, LYRM1, LYRM7, LYSMD2, MAF, MAN1C1, MAN2B2, MANSC1, MAP1A, MAP1B, MAP3K6, MAP7D3, MAPK3, MAPKAP1, MARCHF2, MARCHF3, MARCKS, MBP, MCOLN3, MCUB, MEDAG, METRNL, MFAP4, MFAP5, MGP, MGST1, MITF, MMP16, MMP23B, MN1, MORC4, MRC2, MSX1, MT1A, MT1M, MT1X, MTUS1, MYC, MYOC, N4BP2L1, NAAA, NACA2, NAV3, NCALD, NCOR2, NDFIP1, NDRG1, NDUFB8, NEGR1, NENF, NFIA, NFIB, NFIX, NGF, NIBAN1, NINJ2, NIPAL2, NKX2-3, NMT1, NOVA1, NPC2, NPDC1, NPR1, NQO2, NT5E, NTAN1, NTN4, NTRK2, NUCB2, NUMBL, NUPR1, OAF, OGFRL1, OGN, OLFML1, OLFML2A, OLFML3, OMD, ORAI3, OSR1, OSR2, PALM, PAM, PAMR1, PARD3B, PBX1, PBX3, PCDH9, PCOLCE, PCOLCE2, PCSK5, PCYOX1, PDGFRL, PDK4, PER2, PGRMC2, PHGDH, PHGR1, PHYHD1, PI16, PID1, PIGT, PIK3R1, PLA2G2A, PLAC9, PLAGL1, PLBD1, PLBD2, PLCB1, PLD3, PLEKHA2, PLEKHF1, PLEKHO2, PLP2, PLPP3, PLSCR4, PLTP, PMP22, PODN, PPIC, PPL, PRCP, PRELP, PRKAG2, PROCR, PROS1, PRRG3, PRRT2, PRRX2, PRSS23, PSAP, PTGFR, PTGIS, PTHLH, PTN, PTPRA, PTPRD, PTPRS, PTX3, PXDC1, PXN, RAB30, RAB32, RAB8B, RAMP2, RARG, RASSF2, RASSF4, RBPJ, RECK, RERG, REV3L, REXO2, RGL1, RGMA, RGS22, RHBDF1, RHOU, RMND5B, RNASE4, RNF13, RNF139, RNF146, RNH1, ROBO3, RPS17, RPS20, RRAGC, RRAS2, RSPO3, RTN3, RTN4, S100A10, S100A13, S100A4, S100A6, S1PR2, SAMD4A, SAMD4B, SASH1, SAV1, SCARA3, SCARA5, SCPEP1, SCRG1, SCRN1, SDC2, SDCBP, SDK1, SELENBP1, SELENOP, SEMA3B, SEMA3C, SEMA3E, SERPINE2, SERPINF1, SERPING1, SESTD1, SETBP1, SETD7, SFRP1, SFRP2, SFRP4, SGCG, SGMS1, SGMS2, SH3BGRL3, SH3BP5, SH3D19, SHISA3, SLC19A2, SLC25A4, SLC27A3, SLC29A1, SLC35F6, SLC35G2, SLC37A3, SLC43A3, SLC48A1, SLIT2, SLIT3, SLPI, SMAD3, SMIM14, SMIM19, SMOC2, SMURF2, SNED1, SNUPN, SNX18, SNX21, SNX7, SOBP, SOD3, SPART, SPRY2, SPRYD3, SPTAN1, SPTBN1, SRGAP1, SRI, SRPX, SSC5D, SSH2, SSPN, ST3GAL5, STIM1, STXBP6, SUMF1, SVBP, SVEP1, SWAP70, SYNE3, SYTL4, TACC1, TAPBPL, TAX1BP3, TBC1D12, TBCD, TCEA3, TCF7L2, TCN2, TENT5A, TGFBR2, TGFBR3, THBS3, THBS4, THRB, TIMP2, TIPE3, TLCD2, TLE3, TLNRD1, TMEM106C, TMEM237, TMEM255A, TMEM59, TMOD2, TMSB4X, TMT1A, TMTC1, TNFAIP2, TNNT3, TNXB, TPPP3, TPST1, TRERF1, TRIM2, TRIO, TRIOBP, TRIP10, TSC22D3, TSHZ2, TSPAN4, TSPAN8, TUG1, TWIST2, TXNIP, UAP1, UBE2D4, UBL3, UCHL1, UGDH, UGP2, USP53, UST, VAMP2, VASN, VAT1, VEGFB, VEGFD, VGLL3, VIT, VKORC1, VSIR, WEE1, WNT2B, WWP1, XG, XPNPEP2, YWHAH, ZBTB16, ZC3H6, ZDHHC9, ZFHX3, ZFHX4, ZFPM2, ZFYVE21, ZHX3, ZNF385A, ZNF423, ZNF704
